Paper: PMC8990296
Gene lists read by software from the paper's tables and supplementary files (Rummagene). Names were converted to human gene symbols, whatever the organism studied; row order is not kept.

Column: CAS-113-1305-s002.docx-1-Gene
Caption: 5SA mutant was generated in a previous study. 24 YAP1 3SA, YAP1 S61, YAP1 **S1**  Table S1‐S3  Click here for additional data file
Genes (9): PMAIP1, CCN1, LATS1, CCN2, FAS, BAX, GAPDH, LATS2, MDM2

Column: CAS-113-1305-s002.docx-2-Target_human
Caption: 5SA mutant was generated in a previous study. 24 YAP1 3SA, YAP1 S61, YAP1 **S1**  Table S1‐S3  Click here for additional data file
Genes (5): YAP1, PML, LATS1, TP73, LATS2
